Paper: PMC5753623 (part 2 of 3)
Source: Rummagene, which extracts columns of genes from supplementary tables. Genes are given as human symbols even where the study used another organism, and not in the table's order.

Column: epi-10-27-s2.xlsx-Table_S5-Unnamed_3
Caption: Click here for additional data file
Genes (296): HLA-DOA, NOP9, MRPS18C, GLOD4, IRX5, RBM42, RFNG, SRSF5, C11orf21, ZNF337, SLIT1, ACTL8, NSD2, FBXL18, SFXN5, GALR3, CTNNA2, HS3ST1, SLC25A2, SDK1, SLC35E2B, HRNR, DDX1, ERICH3, IRF8, TBC1D10A, ZPLD1, SPIRE2, BRAT1, STMN2, DYNC2I1, PDCL2, FAM107B, MAP3K5, MYH11, COL11A2, HLA-F, HAND1, UBTD1, C10orf90, PTPRS, INCENP, DZIP1L, COL4A1, ZSCAN30, POTEA, NSMCE3, SUFU, FILIP1, CPT1B, CDKN1A, PRR5, C1QTNF7, H3-4, RYBP, STARD13, SLIT3, KCNJ14, MRPL15, SEPTIN8, ZNF418, MACROD1, LHX5, LRFN4, PALM, C8B, ZMYM6, GOT2, ATP8A2, AGRN, UGP2, ZDHHC18, PITRM1, XIRP1, HADHA, FOXB2, ZNF519, RPS6KA1, ARHGEF18, DNAH11, PCDHA6, CUTC, CCDC57, DORIP1, ZNF683, MTLN, SLC5A7, MFSD8, PUM3, ALDH1L2, SMPDL3A, ZSCAN5B, ERI3, CHST6, PLEKHM2, IGFBP1, FSCN1, ZNF444, CTDSP1, CYP1A1, USP44, TCF19, CPEB1, CCNL1, NTMT2, ARL8B, C5AR2, CCDC142, LRIG3, GABRB3, TBX18, STC2, ARHGEF2, CAMP, FANCF, CSRNP1, TJAP1, SCNN1D, IFIT5, PCDHGA10, FRAT1, REXO1, FGD2, RBM38, ID3, GFM2, ACTMAP, BCL2L2, TMEM154, ENPP1, RASSF6, SMG5, CCDC186, RYR2, PLXNC1, RBFOX3, SIRT7, GRIN2D, SLN, CST7, PGAP3, FUCA1, ZNF146, TEX29, MBIP, ATP1B3, LGALS8, RHOQ, PRKG2, LRP2, MEIS1, CST4, CYTH2, DMBT1, JUN, UBE2O, DIS3L2, GRM4, SNAI3, ASIC4, GET3, TCF7, PSKH1, ACSF3, SMIM5, DLK2, DCHS2, ST3GAL1, ANTXR1, SREK1IP1, CDCP1, FAM47E, MADCAM1, HSPB8, TOMM70, ZSWIM2, RMND5B, ZBTB45, ZNF367, STX2, ANKRD17, ZNF540, ITPA, HS3ST2, TRAF4, GLUL, SLC44A2, ALG10, UNC13D, CNRIP1, HPSE2, MAGEL2, UNC5B, WWC1, CCDC172, ADCY5, KCTD16, MAPKAPK5, MEX3B, TSGA10, RCAN1, ARHGEF3, ZC3H11A, TMEM106C, KEAP1, ZNF735, MATN2, TMEFF2, SPPL3, POLR2L, POLR3A, PECR, EHD3, WFIKKN2, OR1E1, ANKDD1A, SLC10A7, FGD5, LRRC47, TMEM160, HOXA11, MOG, STAT4, ATG4B, THBS2, POU6F2, IER5, UNC5A, SPRY4, FABP1, DRD4, GFRA1, PSAPL1, MTHFS, SCD, ACADVL, NCOR2, PSMD4, SIN3B, KIR2DS4, CCDC78, KCTD14, AP4S1, ARTN, MICB, NEDD9, C19orf25, CCDC106, CSAD, GMCL1, ST8SIA3, ZNF280D, POM121, WNT3A, DEUP1, PIK3C2A, SNORC, TGM6, SLC25A35, BTN1A1, PRDM16, GSE1, CDH9, HNRNPD, GATA2, ZC3H18, INPP5A, MON1A, NPL, PID1, DNER, DGUOK, NOS1AP, CTNND1, TSC2, TNFSF13B, ZNF627, TRMT1, C19orf47, HAND2, HAAO, TRAPPC13, FCRL6, MEIG1, CASP10, ZNF423, DEPDC1B, MYT1L, HRC, FKBPL, PPP4R3A, ZNF609, GCNT3, PKP1, PDZD2, OTULIN

Column: epi-10-27-s2.xlsx-Table_S6-Unnamed_2
Caption: Click here for additional data file
Genes (140): SLC46A1, CYP1A1, ZC3H18, UBE2O, FILIP1, WNT3A, RBM42, RMND5B, PSKH1, SDCCAG8, ACAD8, MYO1E, FANCF, SPIRE2, MAP3K5, SATB2, ZBTB7B, MICB, CHIC2, RHOQ, TFAP2D, ANO7, SPATA20, PTPRE, BRAT1, UNC5A, SFXN5, RYR2, POM121, FKBPL, TMEM160, PGCKA1, NFE2L1, ARHGAP31, POLR2L, TARBP1, MTLN, S100A7A, BMPR1B, TMEM158, H3-4, GLOD4, C19orf47, DIS3L2, RBFOX3, THBS2, DYNC2I1, FANCM, PLEKHM2, TSBP1, FCRL6, OTULIN, HRC, SPEF2, PUM3, TRAF4, SLC22A15, ADARB2, SH2D7, GRM4, SEC24D, CCDC172, ZC3H11A, EPHB1, KIR3DL2, C19orf25, NINJ2, PDE3A, RBM46, ZNF180, ATP1B3, GRID2IP, HS3ST1, ST8SIA3, ZNRF1, ZNF609, SLC2A7, RSPO2, SHISAL2B, NECAB1, GLCCI1, CCDC57, ZNF418, SLIT3, MYT1L, HLA-DOA, TBC1D10A, FRAT1, STAT4, NR2E1, GALNT17, SLIT1, MTHFS, SIN3B, ENTREP2, LRP2, SCAF8, SCD, TTC4, SMG5, ARL8B, PEAK1, SH3PXD2B, ZNF148, ACE, CCDC88C, FBXL18, CHST2, ZNF423, RBM22, GCNT3, USP44, CSRNP1, CST7, NSD2, FOXB2, MYL6B, CHST6, PCYT2, PDZD2, ATP8A2, PPP4R3A, ADAMTSL1, SGTB, SLN, RASA3, HADHA, GRID1, C10orf90, SPPL3, DRD4, ZBTB45, ZNF444, CAMP, FAM107B, ZSWIM6, UNC5B, JUN, TTC33, GET3

Column: epi-10-27-s2.xlsx-Table_S6-Unnamed_3
Caption: Click here for additional data file
Genes (283): HLA-DOA, SPMIP3, SLC25A35, AP4S1, FANCM, RARG, C19orf25, DORIP1, MOG, FKBPL, FRAT1, SLC35E2B, TMEM158, ZNF148, MAP3K5, ACE, ADAMTSL1, SPEF2, SIN3B, MRPS18C, SLIT1, ABI1, SLC5A7, RYR2, FOXP2, SIRT7, MON1A, APCS, CCDC78, ZNF423, NR2E1, GRM4, ZSWIM2, ASIC4, SLIT3, ZNF577, FAM229B, UBTD1, CCDC186, PSKH1, HADHA, RBFOX3, MTLN, SNAI3, ZNF609, MEIG1, MTHFS, C11orf21, CYP1A1, WWC1, SCD, NPL, MSH5, SH2D7, CAMP, UNCX, RNH1, ACTMAP, TARBP1, MYO1E, GNAS, ARL8B, GET3, SLN, GATA2, ANTXR1, FBXL18, RBM38, CASP10, PLEKHM2, SLC39A6, TMEM160, AKT3, ALG10, PRKG2, POM121, IRX5, HOXA11, CYTH2, TSBP1, NEDD9, SMG5, TRAF4, FCRL6, PRKAG2, RPS6KA1, CHST6, APPL2, STX2, HNRNPD, FSCN1, SMPDL3A, NCOR2, SEC24D, WNT3A, THBS2, NSD2, JUN, TRAM1, GLOD4, EFEMP1, SPATA20, TSGA10, TCF19, SUFU, CUTC, TTC33, DZIP1L, PDE3A, FBN2, PSMD4, ZNF683, SREK1IP1, KCTD16, ZNF280D, LRP2, ID3, FGD2, MEX3B, ACADVL, ZC3H18, MYL6B, PPP4R3A, RYBP, CHST2, ATP8A2, GLCCI1, PLXNC1, PIK3C2A, CCDC88C, MLPH, TCF7, ZSWIM6, CHIC2, UGP2, ALDH1L2, SNORC, SCAF8, SRSF5, ANKRD17, CPEB1, PTPRE, ADRA2A, ZSCAN30, KEAP1, C8B, ANKDD1A, ZBTB7B, ZNF519, ZNF627, ATL1, XIRP1, ATP1B3, PEAK1, NFE2L1, GFM2, ABCC1, ZNF444, ZNF540, TTC4, DDX1, TEX29, ARHGEF2, HLA-F, HS3ST1, RNLS, PDZD2, ZNF816-ZNF321P, BRD4, EHD3, NOS1AP, SLC29A1, S100A7A, MYT1L, ARHGEF40, KIR2DS4, CCDC142, STAT4, GRIN2D, NSMCE3, CAST, KCNJ14, SLC18A2, ARTN, RHOQ, SLC2A7, ANO7, NECAB1, TMEM177, ZNF418, LRFN4, C19orf47, SPIRE2, OTULIN, UNC5A, INCENP, CSNK1D, RBM22, MAPKAPK5, CCDC172, SLC22A15, PDIA5, DDA1, C10orf90, MFSD8, RASA3, SCNN1D, ZBTB45, CDH24, CORT, UBE2O, PALM, RFNG, FILIP1, BMPR1B, ATG4B, FANCF, ACAD8, RBM46, ARHGAP31, DIS3L2, FAM107B, BRAT1, DRD4, NINJ2, GFRA1, DMBT1, CFAP46, SLC10A7, HRNR, FOXB2, RMND5B, RSPO2, REXO1, DYNC2I1, TBX18, FGD5, CDH9, STARD13, SH3PXD2B, CTNNA2, POLR2L, IFIT5, H3-4, CCDC57, SFXN5, CNRIP1, ZNRF1, MICB, OR1E1, SATB2, CDCP1, ZNF180, UNC5B, ZC3H11A, ZMYM6, TRAPPC13, MRPL15, ST8SIA3, NOP9, PUM3, SLC46A1, ZNF146, ST3GAL1, HDAC9, HS3ST2, CST7, RBM42, HRC, DGUOK, LRRC27, TRMT1, PSAPL1, RCAN1, TBC1D10A, ZPLD1, TFAP2D, PITRM1, SDK1, GCNT3, USP44, CSRNP1, SPPL3

Column: epi-10-27-s2.xlsx-Table_S7-Unnamed_2
Caption: Click here for additional data file
Genes (152): UBXN2B, ANKRD31, BMPR1B, DND1, ZNF341, GMCL1, ARID3A, CELF3, KHDC1L, KLF11, ITPRIP, KCNT2, RAX, ALK, ZYG11B, CTNND2, PDGFRA, PHC3, GALNT18, PCDHB3, RIN3, ADORA2B, TMEM65, ZC3H15, SYCN, NECTIN4, C18orf21, POU4F2, CCDC106, NEGR1, IFITM3, WNK4, ITPR2, C1orf115, PIK3CA, EVX1, WDR86, LEP, MAP3K6, DIP2C, PHYKPL, ABCB6, HSPB6, KCTD12, PLAAT4, PRR14, UNC13D, IBA57, MGMT, DNAH10, S1PR2, GPRC5B, SLC22A3, DGKZ, CNGB1, VPS4B, NFIL3, FOXA2, ICE1, PGM2L1, TMEM263, NFE2L1, RYR3, FAH, LARS2, CCND1, FRMD4A, RAB21, PRSS33, C6orf89, ACKR3, SNAP47, SLC22A5, SAP30, MYT1L, SPEG, PRPSAP2, ICAM5, PLPP4, MAPKAPK3, RIPOR2, PLCH1, SPHK2, PACC1, CDH3, VWA7, MTLN, CDX2, KLK13, SERINC2, ABHD15, RPL22, SPTBN4, SLC6A18, ZNF48, METAP1D, HIP1R, CEP112, VKORC1L1, GET3, GRM3, AFM, AXIN2, REXO1, PTGR3, C2CD4C, ANKRD11, SYDE2, RPL15, PDCL2, ZNF787, FGF6, KCNH4, DISP2, LCTL, SRCIN1, SPMIP4, ZFP36L1, LARGE2, CREB3L2, TBL1XR1, FADD, BBS1, RORB, RBM42, BARHL2, TULP1, KIR3DL2, FAT1, PSMC1, MRPL17, GPATCH1, ATL3, BAZ2A, OXCT1, CRTAC1, EFCAB8, RADIL, LHX8, PLEKHG7, UFM1, TBC1D1, C12orf43, CCDC88C, PPARGC1B, RBM46, TEX2, KISS1R, GFOD1, CD160, VPS52, VPS35L

Column: epi-10-27-s2.xlsx-Table_S7-Unnamed_3
Caption: Click here for additional data file
Genes (286): CADM1, MMP10, CREB3L3, SRCIN1, RAC1, PLCH2, TIGD7, SERINC2, JMJD4, PCDH20, ICE1, BDNF, ABHD15, PRDM15, HNMT, HSF4, PRPF18, HMGN2, CDX2, OSCP1, MAP3K6, GRM3, CCDC88C, NEUROG2, C6orf89, GNG4, TNFSF13B, WNK4, VPS54, FADD, SYDE2, GABRB3, ARHGEF2, BRMS1L, ATOH1, CALHM5, GPRC5B, KISS1R, RFNG, AXIN2, CTNND2, RCAN1, RAB21, CALCOCO1, ZNF519, NTM, ZYG11B, ACKR3, PAX7, PHYKPL, PCDHGC3, CORT, UFM1, ACSF3, ADORA2B, NID1, UBXN2B, C1orf115, SLC6A18, PDAP1, HOXC8, CD160, AFM, BARHL2, PITX2, DOCK9, VPS35L, NCOR2, ITPRIP, MRPL17, ADGRB1, FOXA2, CELF3, GGT5, VPS4B, TACC2, ATP5F1D, ZNF341, PLAAT4, WFS1, PPARGC1B, TBC1D1, KCNT2, LCTL, MTLN, MAPKAPK3, SPHK2, MORN4, ZNF787, KIR2DS4, GAB1, SLC7A6OS, PDCL2, SPEG, CELF4, GTF2I, ICAM5, KCNH4, KRT8, PGM2L1, LARS2, OXCT1, VPS52, ATL3, USP12, TULP1, GFOD1, DIP2C, EVX1, POM121, RORA, RPL15, C1R, MCCC1, PLXNC1, NFKB2, RCC2, C2CD4C, PDGFRA, NFIL3, PRR14, CCND1, KLK13, HHAT, SLC8A3, CACNB4, AP1M1, NUCLEOLIN, LY6E, ITPR2, NDN, GRIK2, RBFOX1, ASIC3, MICALL2, SOX6, DGKZ, SPTBN4, KHDC1L, NECTIN4, APBA2, RORB, PLEKHG1, GANC, RIPOR2, NECAP2, WDR86, FGF6, BCAT2, TBL1XR1, KCTD1, LARGE2, WDR55, TEX2, LDLRAD4, GAS2L3, MEX3B, KLF11, LHX8, S1PR2, PACC1, AFAP1L2, SAP30, FAT1, YPEL5, RBM42, ITIH1, CCDC159, TFAP2D, DNHD1, SYPL1, SYCN, EN2, PTGR3, RADIL, GPATCH1, TCF7, CDIPT, CDH3, BAZ2A, SLCO3A1, PLCH1, SH3BP2, RAX, GLRA1, RIN3, PSMC1, ZNF362, BBS1, PDCD6, GALNT18, ARHGAP39, RBM46, ZC3H15, LHX3, TMEM65, LYRM1, CCDC106, MRPL30, NR5A1, ALK, POLR2I, PLEKHG7, EXOC7, ZNF211, AJUBA, PAK1, DNAH10, OPCML, MINK1, CEP112, ATG9A, PNPT1, IBA57, SLC22A5, PCDHB3, BMPR1B, ZNF536, MYT1L, EYA4, RNF213, C12orf43, SRSF4, LY6H, UNC13D, RNGTT, C2orf42, RNF6, MAPRE1, CRTAC1, MGMT, PRPSAP2, PRDM11, EFCAB11, NOP9, POU4F2, COL11A1, SLC22A3, EPB41L3, CREB3L2, TMEM79, C18orf21, CNGB1, ARID3A, TTL, ANKRD31, CACNG6, GABRA2, PRSS33, VKORC1L1, GUCY2D, RYR3, RREB1, ZNF397, ZBTB16, SPMIP4, ZFP36L1, GET3, PCDHAC2, EFHD2, SLC1A3, KCTD12, ARHGAP1, FAH, NFE2L1, CATSPERD, LTBP4, REXO1, HIP1R, NEGR1, PRXL2A, CHLSN, IFITM3, GMCL1, KIF9, SHANK2, METAP1D, ZNF48, KMT2C, VWA7, PLPP4, RPL22, DISP2, KAZN, PARD3B, LEP

Column: epi-10-27-s2.xlsx-Table_S8-Unnamed_2
Caption: Click here for additional data file
Genes (174): SLC39A4, FADD, SLC22A5, KCNT2, KISS1R, HSPB6, ZYG11B, ASCC1, PPARGC1B, MYH15, HMX2, MTLN, ANKRD11, MGMT, REXO1, ARL4C, VPS52, CTNND2, UFM1, LDLRAP1, CCND1, FAM20C, OR5D14, FMO4, VKORC1L1, ATL3, FAH, PSMC1, ANKRD28, PLCH1, CNGB1, RHOA, TMEM65, TMEM263, C1orf115, PIK3R2, SLC22A3, PCDHB3, ADORA2B, UBXN2B, GFOD1, BMPR1B, CHST6, THSD7B, PIK3CA, LCTL, SLC6A18, RORB, GMPR, SPHK2, ARMC12, RYR3, PDCL2, KLK13, CELF3, C2CD4C, GLB1L2, GPATCH1, TMEM40, ARID3A, PRPSAP2, EFR3A, RINL, DISP2, UBE4A, KIR3DL2, PYCR2, HIP1R, PDGFRA, ARHGAP10, RNF25, RIPOR2, SLC66A3, MLLT1, RBM46, CCDC106, RBM42, NOD1, SERINC2, C18orf21, VPS35L, SPEG, RPL15, MUC2, TPST1, PRR14, PLEKHG7, CEP112, GRM3, IL2, APOBEC3D, TMPRSS5, PLPP4, C6orf89, CREB3L2, LHX8, RAX, SNAP47, DIP2C, METAP1D, FGF6, TXNRD1, S1PR2, PGM2L1, EVX1, PACC1, KLHL36, LEP, SFRP5, POU4F2, LARS2, ZC3H15, ZFP36L1, GET3, DSCAML1, NECTIN4, AFM, DND1, SAP30, RPL22, NFIL3, VWA7, CDX2, TRIM35, AXIN2, IBA57, GPRC5B, NKPD1, FKBP5, SPMIP4, ALK, GPLD1, ICAM5, GALNT18, FAT1, CDA, FRMD4A, ZNF787, KHDC1L, PRSS33, RAB21, KCTD12, GCNT2, NEGR1, CD160, FOXA2, AQP10, ABHD8, ICE1, PLAAT4, EFCAB8, ZNF83, SPTBN4, PHYKPL, TEX2, ACKR3, PPP1R10, NHSL3, WNK4, FAM184B, CCDC88C, ABCB6, NR2E1, ZNF48, TIMM10, IGF1R, CPLX3, VOPP1, SYCN, ZNF341, JAK3, RADIL, CRTAC1, TEX36

Column: epi-10-27-s2.xlsx-Table_S8-Unnamed_3
Caption: Click here for additional data file
Genes (336): DNHD1, OR5D14, CCZ1B, PNPT1, SPTBN4, RBFOX1, LDLRAD4, SPRY4, CADM1, ZNF397, SLC22A3, FGF6, RNF6, TMEM79, FAH, GPLD1, ARHGAP1, B3GALT6, ZNF536, TPST1, GMCL2, PRX, ZNF48, ATOH1, POU4F2, RUNX3, TXNRD1, RHOA, TAFA2, KISS1R, PRDM15, RAB21, ACKR3, REXO1, NOP9, KCTD14, GANC, GAS7, LDLRAP1, UFM1, ARMC12, MAPRE1, SYPL1, TAX1BP3, TIMM10, PDAP1, VPS35L, CDIPT, SLC22A5, EXOC7, TTL, FMO4, TFAP2D, SSBP4, KLK13, SPHK2, RORB, MEIS1, GABRB3, SLC66A3, WDR55, ALYREF, ATL3, MLLT1, PACC1, ZNF580, JAK3, PAX7, DHX16, STK36, AP1M1, CREB3L3, NFS1, EYA4, SLC6A18, PCDHAC2, NHSL3, PBLD, GET3, LHX3, KHDC1L, ZNF341, CALHM5, S1PR2, FAT1, THSD7B, TMPRSS5, CELF3, CALCOCO1, PIK3R2, GUCY2D, VPS13D, ARHGAP10, HIP1R, PDGFRA, KCNT2, RASD2, MICALL2, SOX6, ASIC3, WFS1, SPMIP4, APOBEC3D, CRTAC1, KCNQ1, KIR2DS4, ADGRB1, NUCLEOLIN, CPLX3, CCND1, C6orf136, ICE1, MYL6B, HOXC8, ATG9A, TRIM39-RPP21, RINL, ZNF83, SLC1A3, NECTIN1, COL11A1, HEMK2, PHYKPL, GP1BA, PRPF18, KCTD1, LEP, DISP2, VPS52, MCCC1, PRXL2A, VIRMA, MTLN, VWA7, FEM1B, BMPR1B, RAC1, OSCP1, AQP10, GNG4, CDX2, EFR3A, ANKRD28, UBE4A, ZNF512, PSMC1, RPL15, VKORC1L1, PRPSAP2, NTN1, MINK1, MEX3B, RPL22, ASXL1, ARL4C, RIPOR2, CCDC106, LTBP4, PLAAT4, CD160, MMP10, PCDH20, GMPR, IL2, GTF2I, NECTIN4, RBM42, SPEG, PITX2, TMEM65, GRM3, GABRA2, FKBP1B, RERE, LCTL, BSDC1, PLXNC1, PDCD6, DSCAML1, FOXA3, ARID3A, RFNG, CAPZB, CORT, GGT5, ABCC1, NKPD1, TIGD7, NCOR2, INCENP, ZYG11B, PGM2L1, KIF5C, C8orf82, HHAT, NEUROG2, AFM, NDUFAF5, PPP1R10, JMJD4, PRKG2, KRT8, KMT2C, SLC8A3, TRIM35, RASGRF1, BCAT2, SHANK2, PPARGC1B, NDN, AJUBA, OPCML, SFRP5, PRSS33, SLC39A4, NFIL3, ZBTB16, CREB3L2, FAM184B, ZNF507, GULP1, PEMT, UBXN2B, YPEL5, MYH15, DIP2C, WNK4, TCF7, ICAM5, BDNF, PLPP4, GLUL, NEGR1, PPP1R14C, TRAPPC1, ZNF211, NFKB2, THAP4, GPATCH1, RCAN1, SYCN, HMX2, MORN4, CDA, SKAP1, LARS2, EVX1, ABHD8, DOCK9, KCTD12, KIF9, PROM1, KLHL36, RYR3, EFCAB11, METAP1D, SRSF4, PDCL2, SRR, CNGB1, VOPP1, AXIN2, CCND2, CATSPERD, GPRC5B, ZNF362, NR2E1, RADIL, FADD, MUC2, RNGTT, AFAP1L2, PYCR2, FKBP5, C18orf21, GAS2L3, PCDHGC3, RAX, ASCC1, LHX8, CAMK2G, SEC14L4, SLC7A6OS, PARD3B, ZNF787, NID1, LY6E, RBM46, PLEKHG7, SAP30, C1orf115, CTNND2, ARHGEF2, IBA57, FAM20C, PRR14, RANBP3L, FOXA2, TEX2, HNMT, MATN2, LY6H, ZC3H15, ADORA2B, VPS54, MGMT, MRPL30, C6orf89, SLCO3A1, ZFP36L1, C1QTNF1, SLC17A5, NOD1, GLB1L2, RXRG, GALNT18, TMEM40, GFOD1, SERINC2, RCC2, BRMS1L, USP12, PLCH1, CCNG2, C2CD4C, POLR2I, PCDHB3, CHST6, NSMF, IRF8, ALK, GAB1, CCDC88C, BCL6, GCNT2, CEP112

Column: epi-10-27-s2.xlsx-Table_S9-Unnamed_2
Caption: Click here for additional data file
Genes (296): GPR62, ARID3A, CYFIP1, DYNC1LI1, KLHL14, JAK2, HLA-DOB, ATAD5, UTRN, TRIP12, STK32C, TRERF1, MAP3K6, SRGAP1, SNX4, SPPL3, FZD1, RXRA, ZNF324B, DTWD2, SLC2A12, HOXB4, ALX4, NICN1, CACUL1, SCAMP4, PELI2, BOC, ARL14EP, KCNJ5, TCEA2, TNXB, FBLIM1, NPAS1, KRTAP20-1, CDH8, MTHFR, KIF26A, MTARC2, ANK2, PYCR2, PCGF5, FOXN3, RPS26, ZC3H3, MSI2, CHD5, SOWAHC, BCL6B, TMEM40, GALNT7, XPO1, TRIO, CDC6, ZNF697, PIAS4, FBN2, HYCC1, CYP26B1, ESPNL, ANKIB1, OR8D1, FAM47E, TCAF1, LTV1, MLLT6, SLC17A5, PTGER2, CNOT6, LPAR3, LRRC1, BTBD8, SPEG, VSNL1, ARHGAP24, ZNF875, PRRC2B, PCED1B, TNFSF4, SLN, ARHGEF3, CLK4, TTC27, GNG7, SPATA33, CCDC85C, SPIDR, MGP, SAMD1, STK11IP, SMNDC1, STARD9, XXYLT1, KLHL35, MYO5B, CFAP92, EXT1, SELENOM, RNF220, GIN1, LGI1, MAP3K7CL, JPH3, EMC4, INPP5A, HDAC4, MTHFD1L, DPYS, TIMP2, CSNK1G1, SCUBE1, CAMLG, NACA2, GRK2, MCF2L, AKT2, GALNT2, SLC17A6, TAOK3, PTDSS2, SPSB4, CCDC106, TASP1, TBC1D1, RAI1, PSMB2, H3-3B, PLEKHG1, FAM53A, COPS6, USP7, BSN, SNX29, SPATA6, FAT1, NFIL3, SRP19, C1orf159, EIPR1, SLIT3, CCDC88C, FAM43A, PTPRG, CLEC16A, RNASE10, KRT2, TRMT11, PARP14, TBL1XR1, ABHD16A, MMEL1, WDR70, CCER1, CPE, SLC15A4, CCDC102A, IRF8, PTP4A1, NLRP5, PARP6, ZNF609, DOCK6, S1PR2, F12, DNAH10, GPATCH1, GPAT4, C2orf42, POU2F2, MALSU1, EVX2, PRSS33, INPP5B, NAV1, ATF1, GALT, ACE, SNRNP48, MKRN2, RAB8B, TRAPPC4, TRRAP, DEUP1, TCP11L2, CNTNAP5, TAF4B, SEMA6C, STAMBPL1, DNASE1L3, SNRNP70, GPR158, PPL, PARVB, PLCH1, ABHD4, IFNGR1, SLC2A1, ZFR, DNAH9, PIK3CA, ARMH3, ZFAND3, DDB2, NOD1, CFAP53, ESAM, PUM3, NR2E1, KCNK5, LAMP1, SMAD7, KCNG2, SORBS2, PPM1H, ADPRH, MGMT, GSTO2, ABHD10, PNLIPRP2, SLC44A4, MYO5C, PPP1R3C, EMX1, UGGT2, SLC26A4, LMF1, UBE4A, TRMT44, SATB2, MRPL16, SLC43A2, ZNF831, SNAPC4, TUBGCP5, OPN5, SMU1, CREB3L2, DORIP1, NAA30, DCLK3, KISS1R, LCTL, ACER3, DDOST, TNS3, CST8, KHDC4, TOP3B, ZNF432, CD8A, HPS3, CUBN, UBE2V2, HLA-C, N4BP3, PTPRN, PHLPP2, AKAP6, TSNARE1, POLR2L, SPTBN4, ZDHHC6, SACS, SGK3, OR5V1, PLAAT4, SLITRK5, ARHGAP27, KIF6, PRPF39, GLTP, CUL2, FOXJ3, OXCT1, SLC6A3, KCTD14, GIMAP4, HEY2, RRP36, MAN1C1, HLA-DPB1, TMEM132C, TACSTD2, POFUT3, LRRC69, EFCC1, GATA2, RBM42, RASGEF1A, EZH1, IGLON5, AFF4, ZNF385B, SCIN, TBCD, CCDC85A

Column: epi-10-27-s2.xlsx-Table_S9-Unnamed_3
Caption: Click here for additional data file
Genes (591): MAP3K7CL, FAF1, ALX4, SLC44A4, TACC1, ARTN, TOP3B, PIK3C2B, NOTCH4, DDB2, NKD2, ATP8A2, CMPK2, SLC15A4, CCDC102A, EZH1, PRPF39, UBE2V2, MLLT6, USP48, N4BP2, BTBD8, SRP19, SPIDR, CAMK2D, HSPA1L, SRSF8, TRIO, MBD1, TGS1, FTCD, SEMA6C, WDR31, LMF1, DNAH5, HOXD13, PRKCB, LMNTD1, TMCO4, HPS3, FAM53A, UBE4A, AGAP1, CD180, DPYS, POLR2L, TREX1, SPATA6, SPSB4, TTC27, STOM, ACBD4, AFF4, EFCC1, MTARC2, GLTP, ASAP2, SIX3, TAF4B, AKT2, CAMLG, DDX1, FZD1, ARHGEF3, GRID2, B3GALT2, RIPOR2, ELFN1, PUF60, ICAM2, PPM1G, ABHD10, TNFSF13B, MATN2, EWSR1, SETDB1, TCEA1, LRRC1, VSNL1, ZNF875, SNAPC4, JPH3, FOXJ3, OTOGL, CDH8, TBL1XR1, LPP, TNFSF4, KCNJ5, PTP4A1, COL6A5, KCNA2, SCUBE1, SAMD13, PRDM1, SLC35F5, ANXA2, PIAS4, GIMAP4, EMX1, GRAMD2B, H3-3B, GPAT4, MTHFR, TCEA2, SLC43A2, KRT80, PROB1, CCDC85A, CCDC106, SPO11, PTGER2, CSNK1G1, DORIP1, ABCA5, TCF7, MAN1C1, RNASE10, XRRA1, AMPD2, STAMBPL1, LXN, TGFB2, ATP5F1D, MEF2A, FBLIM1, BBIP1, ZNF716, EMC4, ESPNL, SORBS2, DCPS, SNX29, POFUT3, DCDC1, ZNF697, MYO5C, RNF182, ARHGAP27, KCNJ16, ADARB2, XPO7, CFAP92, OPN5, WFS1, PARP6, NPAS1, DMPK, CD44, ATP11A, SMU1, GPR21, ARHGAP42, VEGFA, C2orf42, NAA30, WDR70, ZNF385A, TRIM56, OSMR, GIGYF2, NFIL3, SERAC1, TAOK3, UTRN, NKX2-2, XPR1, IRF8, CLK1, HEY2, RORA, RPTOR, PLEKHG1, PPP1R18, GATA2, SALL1, PELI2, CALCA, EVX2, ANK2, CRTC1, KRTAP20-1, MGMT, MSI2, PPL, SOX1, PITRM1, UGP2, PLCH1, LPAR3, ATXN7L1, BSN, ZC3H3, RRAS2, CCDC88C, DEPDC1B, GPR62, KHDRBS3, OR5V1, NOD1, INPP5A, SELENOM, TAP1, TXNRD1, PAK1IP1, PPHLN1, SLC17A5, PPP1R3C, PHOX2B, MTHFD1L, ZBTB38, KIF6, PRRC2B, NICN1, IMMT, SPATA33, SAMD1, STK32C, PRKCZ, ARID3A, GYS1, ZP3, TRIP12, NOL3, RASGEF1A, H4C8, RUNX2, PARP14, ARHGEF37, MAN1A1, CUBN, PACS2, COASY, LRCH4, TNK2, PCGF5, PYCR2, SPTBN4, SLC39A10, HOXB4, PLCB4, ITGB2, DDX18, PTPRN, IGLON5, CHRM5, TCERG1L, FER1L6, SEC16B, FAT1, SGK3, CTDP1, KCNG2, ANGPTL8, TRIB2, TRERF1, TMEM40, KCTD14, CACNA2D2, KISS1R, SNX4, SNX18, SNX3, STARD9, BCL7C, AXL, VKORC1L1, MIDEAS, DMWD, SACS, TRMT11, MAP3K6, BHLHA9, ZNF662, NAV1, FOXN3, ZNF324B, LMO7, MOCS3, SPEG, RGMA, SMNDC1, TSNARE1, ZNF644, MSANTD1, SCAMP4, NLRP5, LRRC69, HOPX, SLITRK5, IKBKB, MYO5B, RUNX1, MAP2K3, PHLPP2, CNTNAP5, ARMH3, NRAP, UBA5, MYBL2, DAP, CREG2, CLIP2, RAP1GAP2, DCAF7, TCERG1, TIGD7, TMEM245, SOX11, HNRNPC, PUM3, MMP17, ZNF273, DCT, TRIM33, NFYA, CARHSP1, NHERF2, SOWAHC, MOV10L1, C1orf159, OXCT1, TBC1D1, CCER1, KCNK5, DNAH10, IL1RAP, ALDH1L2, NR2E1, DDOST, ZNF385B, CLBA1, KHDC4, CPNE1, GNAS, ALDH3A1, LGI1, SF3A2, SLN, FBN2, HLA-B, TNNT2, ATF1, TAPBP, RANBP3L, NICOL1, DERL1, GALT, WASF3, STK11IP, LAMP1, TACC2, CCDC51, DYNC1LI1, FKBP9, XPO1, RAI1, RAB8B, LCTL, ZDHHC6, PNLIPRP2, KLHL35, ANKRD30A, DNAH9, SDK1, FAM3C, AP5M1, ATAD5, USP7, SRF, COPS6, STAC2, PELO, THAP2, PTDSS2, IFNGR1, SP8, UNC45A, ZSWIM2, CACUL1, MYO5A, PRSS27, B4GALNT4, GRK1, DNASE1L3, ATP6V0E1, NAV2, PGM5, PRR5L, ZNF432, DEUP1, ADPRH, ZNF718, RPS6KA5, GABBR1, ENO4, ACBD5, LTV1, SLC2A12, TRRAP, RNF6, SNRNP70, BARHL2, ARNT, ITIH1, TCP11L2, KLHDC3, TRMT44, FBLN7, HRNR, SLC17A6, NACA2, HSD17B13, MAPK1, CNOT6, TRAPPC4, CISH, SLC16A6, CWC22, RAF1, MAD2L2, PSEN1, KCMF1, ALG9, PLAAT4, PRR3, MAD1L1, PTPRG, MSANTD3, LMX1B, CD8A, KIF26A, RUNDC3B, FAM107A, SPPL3, EIPR1, NKAIN4, ANKIB1, PRSS33, TBCD, CLU, NAALADL2, HDAC4, MORN4, OSGIN1, DDX21, KLHL14, LYSMD2, MGP, AARSD1, GALNT2, TRIB1, TACSTD2, SETBP1, DMRT1, ZFR, ZDHHC23, FAM47E, SMOC2, CLEC16A, TRUB1, CYP26B1, MTIF2, VPS16, COL19A1, NEDD4L, SYNE1, DLX1, ACSL3, FBXL20, PCP4L1, PRXL2B, UBE2L6, XXYLT1, PARVB, ZNF609, ASS1, NCOR2, PCBP1, BRMS1L, P4HA2, GALNT10, GPATCH1, CYFIP1, RPS26, CHD5, CPE, TCAF1, FAM43A, JMJD6, SLC38A10, ACOT7, CLK4, ATP1B1, CHL1, SRGAP1, ABCC1, LST1, ACSS2, RPS6KA4, AKAP6, ARHGAP12, CST8, CAB39, RPUSD4, TNXB, EPB41L2, BCL6B, CYBRD1, CDC6, TERT, MAP4, DXO, ITIH5, TIMP2, BOC, HLA-DPB1, ABHD4, SATB2, CNR1, OR8D1, ACE, RNF220, DDIT4L, PRDM11, ING1, F12, HLA-C, DAW1, HYCC1, GALNT7, SAP30BP, FBXO44, KRT2, POU2F2, NSG2, MARVELD2, GBX2, ZFAND3, PPIP5K2, SNRNP48, MEIS2, TASP1, AGFG1, MCC, CDC50A, INPP5B, RSU1, CUL2, ACER3, SDC2, NRXN3, ZNF397, TAFA2, NFASC, SLC6A3, RBM42, ZNF831, MCF2L, B3GALNT1, LTN1, RAP2B, ESAM, MRPL16, SMAD7, IGF2BP1, UGGT2, NIPA1, MRPL49, CREB3L2, GPR158, CTBP1, ULK1, KCNQ1, MALSU1, PSMB2, ZMYM5, SEMA4B, PTH2R, DCLK3, MUC1, TUBGCP5, MYLK, ARHGAP24, HLA-DOB, GRK2, ABHD16A, TNS3, ARL14EP, CYP2C19, SLIT3

Column: epi-10-27-s2.xlsx-Table_S10-Unnamed_2
Caption: Click here for additional data file
Genes (242): ZFR, PYCR2, POLR1E, CDA, SLC17A5, COQ5, STARD9, MRPL16, FBN2, KCNJ5, ZC3H3, MYO5C, MAP3K6, CELF3, NAA30, ZNF875, TACSTD2, EXT1, MAP2, TBX21, MTHFD1L, CYP26B1, PTPRG, SMNDC1, TBL1XR1, ACE, NCLN, ZNF831, PNLIPRP2, AFF4, BGLAP, RSPO3, CACUL1, PUM3, TAPBPL, SLC2A1, TUBB, DNASE1L3, NICN1, ANK2, TSNARE1, TCP11L2, PARP14, AKT2, KCNK5, CPE, INPP5B, ZNF432, KRTAP20-1, ZNF697, FZD1, PCED1B, GPATCH1, LGI1, DCLK3, CFAP92, CCDC33, SOWAHC, STK11IP, ACER3, UBE2V2, PELI2, BCL6B, GIMAP4, HDAC4, TBXT, DNAH10, TRIP12, EZH1, DDOST, SNAPC4, CHD7, TNFSF4, SMU1, GALNT7, EIPR1, HOXB4, OXCT1, BOC, C2orf42, SLC6A3, LAMP1, TNS3, PPP1R3C, FBXL14, CUL2, COG1, NFIL3, NAV1, PRSS33, SCUBE1, TAOK3, SPTBN4, IL12B, TCAF1, RASGEF1A, PIK3CA, KIF6, NLRP5, KLHL14, HLA-C, SNX4, SIRT6, WDR70, TCEA2, NUDCD3, ABHD4, CYFIP1, SMAD7, GMCL1, KISS1R, JPH3, SLC30A6, IGLON5, H3-3B, RBM42, PTPRN, PLCH1, TTC27, UTRN, EMID1, SLC43A2, PIAS4, SELENOM, CCDC85A, TNXB, STK32C, CCER1, SGK3, ESAM, MEGF6, KRT6A, NHSL3, DOCK6, FBLIM1, PLAAT4, RAB4B, SAMD1, ATF1, SLC15A4, MALSU1, ADAMTS16, ANKRD28, GPR158, GNG7, KRT2, GALT, POLR2L, SPIDR, ROBO3, UBE4A, SLC26A4, PARP6, SNX29, GIN1, NR2E1, TUBGCP5, ABHD16A, COPS6, KHDC4, DEUP1, RNF144A, C22orf23, SCAMP4, ABCA3, OR5V1, LTV1, PHLPP2, SLC2A12, RXRA, TIMP2, MMEL1, LMF1, CAMLG, ALX4, MTLN, GPAT4, ATAD5, EXOSC7, GATA2, HLA-DOB, TRMT11, EMX1, STAMBPL1, DDB2, FAM47E, PHETA2, TBCD, DYNC1LI1, SPEG, RRP36, PPP3CC, PRPF39, PPM1H, ARMH3, TUBA4A, DTWD2, ZNF324B, RNF220, CCDC106, BSN, TRIO, IRF8, XPO1, MTARC2, SCIN, LRPAP1, EPHA7, RPS26, TRERF1, REEP3, SLC17A6, F2RL1, ARID3A, RAB8B, N4BP3, MCF2L, NUMA1, CCDC102A, COL23A1, GPR62, CHD5, PRRT1, LCTL, CD8A, SLN, SFSWAP, DLG5, S1PR2, KLHL8, CDC6, MTHFR, DENND3, ESPNL, RAI1, ADPRH, NUP35, TAF4B, VSNL1, TMEM40, ZFAND3, FAIM2

Column: epi-10-27-s2.xlsx-Table_S10-Unnamed_3
Caption: Click here for additional data file
Genes (506): DCDC1, PRXL2B, VEGFA, GPR21, GNAS, EWSR1, FAM3C, RAI1, FAIM2, LCTL, SIRT6, CAMK2D, MTIF2, XRRA1, COL23A1, CCDC85A, PAK1IP1, BCL6B, CPNE1, SERAC1, ALDH1L2, SMAD7, TRB, SPTBN4, SLC16A3, TNS3, SMNDC1, SLC2A12, TTC27, TNFSF4, GSE1, PUM3, FTCD, CHD7, TSNARE1, LMO7, RIPOR2, RPUSD3, LTN1, RFXANK, BGLAP, SIX3, P4HA2, TBX21, FAM107A, ABHD16A, TCF7, GBX2, NCLN, GATA2, KCNJ16, TIMP2, HYDIN, MOCS3, AGAP1, KCNJ5, FBXL14, DAW1, GALNT10, OSGIN1, XPO5, ADAMTS16, TAFA2, CORT, SMOC2, ZFAND3, TRAPPC1, BABAM2, ZNF432, ACE, EPB41L2, NUDCD3, DCAF7, DENND3, NTN5, SLC35F5, DDX18, MSANTD1, IGF2BP1, DCLK3, ATAD5, ACBD4, NLRP5, PPP3CC, FOXD2, SALL1, ANXA2, ATP1B1, ALX4, NXPE3, PTPRG, SMU1, PRPF39, PHLPP2, STAMBPL1, TRERF1, LAMP1, SLC16A6, NCOR2, DDOST, KISS1R, GPR158, PPP1R18, GIMAP4, ADAM12, PRSS33, SYNE1, RANBP3L, MEGF6, SLC16A1, EIPR1, AVP, PACS2, MALSU1, LCK, UTRN, ARMH3, MRPL49, ADPRH, KRTAP10-7, RAP2B, CGA, POLR1E, ZFR, ARID3A, SCAMP4, FBLIM1, ANGPTL8, ZNF772, RSU1, ZC3H3, ULK1, RBM42, STK11IP, ESPNL, CELF3, IL12B, CMPK2, RRAS2, ACSL3, TMEM40, STK16, PRC1, SCYL3, GYS1, TAOK3, RPTOR, MAP3K6, ENO4, MTHFD1L, SLC15A4, ZNF716, PRR3, AKT2, DNAH10, RASGEF1A, SNX3, CLN6, NKAIN4, RPS26, SLC30A6, LRCH4, ANK2, SPIDR, CCDC51, ABCA3, NAV1, PRAG1, NOL3, ZMYM5, ASAP1, SP8, RAB8B, CYP26B1, C22orf23, DERL1, PRRT1, TEX29, EMX1, BICD2, KRT2, TCEA1, TRIM56, ZNF831, FKBP9, TBCD, SRF, ROBO3, ICAM2, KIF17, SRRM1, RGMB, HSD17B13, CCDC106, ARNT, SEMA4B, KCNH1, ALDH3A1, PARP14, HDAC4, EZH1, TRMT11, LGI1, WDR70, SOX11, ATP5F1D, HHAT, WFS1, SCUBE1, NHSL3, MORN4, CLIP2, CPXM1, LPP, HSPA1L, CFAP92, PLCH1, GFPT1, CCDC33, REEP3, CHRM5, TAPBP, GLRB, C6orf136, IRF8, PRSS27, FBLN7, SF3A2, RAP1GAP2, TCEA2, LRIG3, UBA5, TRIO, PELO, LRPAP1, INPP5B, UBE2V2, SULT2B1, NAV2, MTLN, PELI2, CHD5, TRIP12, MTARC2, ADARB2, LRFN4, ZDHHC23, PNLIPRP2, AXL, NKD2, RNF6, XPO1, H3-3B, SLC43A2, GALNT7, TRIB2, IRX4, C2orf42, B3GALNT1, PCED1B, EFCC1, PHOX2B, ZSWIM2, TRUB1, ZNF324B, MAD2L2, SLC39A10, RRAGC, SOX1, TUBB, STAC2, CLK1, PRKCB, UNC45A, NAA30, MYLK, MIA, VKORC1L1, CALCA, AP5M1, IGLON5, KLHL8, AFF4, EXOSC7, FAM43A, DYNC1LI1, NUP35, PHETA2, MSANTD3, MAP2, TNXB, SPEG, DCPS, COG1, SLC17A5, TACSTD2, DCUN1D5, KHDC4, TRIB1, KRT6A, NIPA1, TLK2, VAMP1, ABHD4, HNRNPC, TERT, ATP6V0E1, CD44, RAB11FIP2, OXCT1, UBE4A, BSN, LYSMD2, KLHL14, CYBRD1, ITGB2, ESAM, SRGAP3, N4BP2, COL19A1, SNX4, RNF216, ELFN1, CDA, PRKCZ, FAM47E, JPH3, NICN1, TBXT, CTDP1, GMCL1, SLC6A3, SDC2, CYFIP1, ACER3, ZNF718, MAP10, CSNK1D, TNFSF13B, CNR1, MATN2, MARCKS, ATF1, DMPK, BOC, BRMS1L, CACUL1, ACOT7, ARHGAP12, ABCC1, SNX29, RPUSD4, RPS9, SLIT3, FBXL20, MAN1A1, RSPO3, FZD1, HRNR, PRRC2B, DDX21, DDX1, HOXB4, MYBL2, CAMLG, EMID1, AMPD2, LXN, MAD1L1, PTPRN, CILP, CCDC102A, OSMR, FER1L6, H4C8, SDK1, TMCO4, MARVELD2, RNF144A, ZNF500, LTV1, LTA, RORA, PLAAT4, TCAF1, RUNDC3B, GPR62, SORL1, ARHGEF37, RNF182, BARHL2, STK32C, MCC, PATZ1, SAMD1, PGM5, GABBR1, DEPDC1B, TCP11L2, HLA-DOB, AARSD1, CPE, STARD9, KLHDC3, COPS6, LSM3, RNF113B, POLR2L, TBL1XR1, MRPL16, DMRT1, DMWD, CAB39, TGS1, THAP2, SNX18, NFIL3, NAALADL2, KCNIP3, SLN, MUC1, FAF1, ARHGAP42, VSNL1, DEUP1, PRR5L, CD8A, TCERG1, SPO11, STARD13, FBXO44, EPHA7, LMF1, GALT, MCF2L, ZNF875, MEIS2, SRSF8, NRAP, TUBGCP5, RGMA, SGK3, THAP12, TGFB2, ZNF273, GPAT4, NUMA1, COL6A5, NEDD4L, PARP6, ACSS2, IL21R, MIDEAS, IKBKB, CUL2, COQ5, SOWAHC, RUNX2, FOXN3, ASS1, LINGO1, KIF6, KRTAP20-1, SAP30BP, HOXD13, PPIP5K2, ZNF697, TAF4B, XPO7, MSC, LY6E, RNF220, NFYA, DYNC1H1, FBN2, F2RL1, TNK2, CCER1, KCMF1, SFSWAP, NR2E1, ITIH1, KCNK5, OR5V1, PIAS4, PYCR2, RPS6KA5, PROB1, MYO5C, MTHFR, DDB2, PPP1R3C, CDC6, PUF60, SLC17A6, ACBD5, ETF1, DNAH5, HLA-C, TCF7L2, SNAPC4, SELENOM, PCP4L1, TADA1, GPATCH1, DNASE1L3

Column: epi-10-27-s2.xlsx-Table_S12-Unnamed_2
Caption: Click here for additional data file
Genes (458): PPM1L, TPRA1, CRHR2, PROK1, ZNF597, IPO11, ARHGAP23, SRSF5, MICB, KCNMB4, CYP46A1, GCKR, ZFP42, HGFAC, SKOR2, MRM3, ESRRB, SORCS3, GTF2H4, SEL1L, ANPEP, CHLSN, SNAI1, ETS1, CLPTM1L, ELF3, PEAK1, SLC44A2, SLC67A1, CCSER2, BRF1, RUNX1, SLC27A1, LMO3, WSCD2, LAMA4, NMU, ARHGEF10, ANKFN1, NANOG, PCDHAC2, DTL, KCTD10, KNG1, TENT5B, BAIAP2L1, KIF17, GLYCTK, RBM19, TMEM272, RBP4, TXNRD1, ZNF860, KCNA5, EDIL3, NKX2-6, SCARA3, ELAVL3, ENTPD5, DDR1, CALCR, LCE3A, PCDHGA5, PDZK1IP1, PCDHGA4, KIF3C, ZG16, FAM24A, LRRC24, DLG2, DOC2A, HOMEZ, CIT, WASHC4, EXOSC9, GFRAL, NFIX, FANCA, RBPJ, NOS1AP, RASSF4, DES, RNF19A, PDIA5, CDK6, MYO15A, GRHL3, RASD2, TTYH3, ABCA13, ZC3H12A, CGNL1, KCNA10, RGL3, QTRT1, ELP3, ACSM6, N4BP3, LUC7L2, TPH1, TSPAN9, UBE2G1, PCDHGA8, FXYD4, HIVEP3, ARHGAP31, NNT, MMP13, PRKDC, ZNF735, BTNL9, HKDC1, IGSF9B, LRRK1, CACHD1, MYO1G, HLA-DPB1, FRMD4A, UQCC1, MAGOH, KISS1R, STRA6, KLF4, RADIL, KIAA0040, GPR17, DRD4, CLEC3A, TACR1, PLSCR1, GDF15, LCORL, P2RY6, SYT6, EPHA2, GPX6, GPR35, SRCIN1, SDK1, NPLOC4, CARS2, PCDHB16, AGAP1, ABHD5, GRM1, SYNC, CRIP2, GPBP1L1, ANGPT2, TAL1, TMEM239, PCDH9, UQCRC1, APLP2, CD47, ARHGEF19, LYPD5, SLC6A3, ST8SIA2, DAGLB, C1S, F7, ZNF177, FBF1, CALU, WDR33, IL1R1, SLC6A1, MSX1, CCR3, LAP3, ZNF575, CPA4, MAP7, RCC2, ATP10A, CARD6, OR10V1, P2RX7, BTBD7, C22orf42, COL25A1, OR7D2, ANK1, EMX2, MRPL28, ELL, AGT, CALD1, KCNG4, IGFN1, ZDHHC21, SEC61G, AK5, MYT1L, COA8, C1R, CBFA2T3, RBM15B, IGSF11, ZNF300, HEPACAM, ERGIC2, NEUROD4, DACT2, DEPP1, BAHCC1, TIAM2, FGF21, CHRNB4, DPP6, CLDN4, BCL3, GDPD5, MYO1C, MRPL14, TRPM4, MORN3, NCOA5, SEMA4A, MYEOV, PTH1R, PATE4, CSRP1, GALNTL6, REEP3, KLRK1, SNRPC, SLC4A8, EXOC3, PNKD, PLS1, SH3GL3, GAREM2, ATP2B4, SLC52A3, ROBO3, CUX1, ICAM5, JPT1, LIPH, SH3BP5, KCND3, ARNT2, HLA-DPA1, MB21D2, C7orf57, EHD4, LAMA2, FBLN7, ANXA11, MRPS2, TMEM8B, SPATA16, HYAL1, ZNF710, SNED1, VWA1, KCTD12, NOX5, PCDHB3, ATP2B2, CST7, ACTR3, LTO1, CCDC142, GNL1, TAB1, GEM, FAM8A1, EVI5L, AUP1, SMOC2, HIBADH, BRD2, PRR16, MIEF1, KCTD16, TLCD3A, SOX4, IQSEC1, OCA2, ULK2, TEKTL1, RBM23, SLC38A2, MBTD1, B3GNT6, COX11, HIPK4, PPM1H, WDR18, PKD1L1, SLC8A1, PEX5, VAX1, SHANK1, NINJ2, CDH10, PTDSS2, ZNF624, CCDC134, SIRT4, MEF2D, EML2, NFASC, PLCB2, COPS8, B3GNT3, RXRA, OR52B2, PGAM5, STXBP4, DNAAF5, KRT28, PHF13, VSIG8, PCED1A, IRF2BP1, CFAP44, NREP, OTUD4, RASA3, KRT80, SIX2, NRXN1, LAMTOR4, CASZ1, ITGA11, TFAP2A, BANP, TRIM10, WDFY2, SKA1, LATS1, TLE3, RBM47, UCN3, CPN1, PROSER2, BEST4, CHRDL2, DLEC1, ZNF683, MAD1L1, GABRB1, SLF2, MRPL39, RGMA, SLC27A3, SLC7A2, HUNK, FAM135A, NRSN1, MAL2, GRB10, PCDHGA7, FGFR2, KREMEN2, DCUN1D1, FGF12, FN1, CIMIP4, SAV1, TNFRSF10D, SLC16A6, ALG10, NECAB2, ANXA13, NUP153, SP8, MBOAT7, TMEM134, ZNF23, HAS3, OTOS, MEN1, DRC9, AKT3, DENND2D, SLC6A15, INPP5A, PPP1CA, CYP3A4, SYNM, SHANK3, BLOC1S4, ASIC3, HAGH, ASB4, RAP1B, CSF2, CTDSPL, TGFB1I1, ADCY8, PCDHB14, TNS3, PAM, PCDHB11, NKAIN3, FASTKD4, TGM6, KCNQ4, WWP2, C1RL, PCDHB9, DHRS13, BICC1, GJA10, SIGLECL1, PALLD, GJD2, EID3, NDST4, GPCPD1, GRM8, MESP1, S100A7A, MUC5B, ARGLU1, AKR1C4, GET4, DQX1, MLLT3, DRC5, S100A8, KCNAB2, NFATC1, CDH13, CELSR3, WWOX, TRIM26, PNPO, COXFA4L3, WDR75, ADPRH, NTNG2, UPP1, NMS, CFAP299, COPZ1, CACNA1A, AP2B1, EN2, GNB2, NFRKB, GREB1, ABHD17C, PCDHGA6, CDKN2D, SHB, CAPN10, CDC25A, FOLR2, MTSS1, TBC1D16, ZNF875, PAAF1
